Gene lists read by software from the paper's tables and supplementary files (Rummagene). Names were converted to human gene symbols, whatever the organism studied; row order is not kept.

Genes (128): SHMT2, SF3B6, CXCL12, RPL23A, ENO3, MYORG, FAM174C, OAZ1, FTCD, MPDU1, F7, STEAP4, ZNF358, TMEM205, ADAP2, RPL38, RELA, GOT2, SLC2A4RG, POLD2, SSBP3, RANBP1, PEX16, FKBP4, ECI1, SORBS3, UQCRC1, CTDSP1, NDUFS8, POLR2F, RAB1B, KCNMA1, IGFBP3, HAGH, WDR18, ADI1, GLS2, EHD1, GATD3, LIMCH1, MAN1C1, COMT, SLC38A3, PCK1, CXXC5, BDH1, ATF5, CBS, ANTXR2, EPN1, ZCCHC24, ST3GAL1, PFN1, COTL1, ESPN, NFIX, DCXR, SLC25A23, ATP6V0C, NTHL1, DHRS4, ZGPAT, CAPNS1, IFITM3, CAMTA1, CTSF, LDHA, GPT, C1RL, PXDN, RASSF5, NAGA, ACOX2, ETNK2, COPS6, PSME1, DNASE2, CD81, NHERF2, QPRT, FLT4, ARID5A, LIME1, MRPL23, ECHS1, LRP5, CIRSR, LRPAP1, AGPAT3, PMPCA, BCKDK, FN3K, HDLBP, EPB41L3, DAZAP1, ASS1, ECE1, PDLIM2, NDRG2, CDHR5, PLD3, MYO10, SLC13A5, PSMD8, NR2F2, ST6GALNAC6, RXRA, ATP5MC2, ARL6IP4, ALPL, YIF1A, STEAP3, SERPIND1, LRRC3, SSU72, C1R, SEMA6A, KLC4, RIN3, THOP1, DMTN, RPS21, LCAT, SPATA20, ZFYVE21, GATA4, CRAT, ANP32A
Column: JGH3-6-854-s004.xlsx-sTable1-Unnamed_2
Caption: the genes present in both the HCV and SVR cases are reported in Table **S1**  Table S1. List of genes with differences in both methylation status and gene expression levels for both the HCV and SVR cases  Click here for additional data file

Genes (124): PDE4D, C10orf88, TBC1D8, SLC38A1, SLC52A2, SHANK2, PIK3R3, ZFHX3, RHOQ, PTPRH, SUGP2, PLCB1, ZSCAN30, ANKRD27, STARD13, ZFP14, HERC2, QSOX2, ZNF236, HMGN4, FBXL18, JARID2, TENT2, SSH2, DOT1L, DST, ATP2B4, MINDY2, PCDH17, PKD1, ZNF655, MGA, EXOC6, TXNRD1, ADAM19, IRAK3, TSC22D1, MIDEAS, LIG4, ZNF506, CHST11, OBSCN, ZNF678, ERCC6L2, PFKFB3, PSTPIP2, ONECUT1, ZNF814, PIEZO2, ONECUT2, DDX39A, ZNF514, SPON2, MYO15B, KCNAB2, RCC2, SOCS3, RNF207, RUNX1, NHSL3, ZBED4, BCL2L11, MYO5A, NBEAL2, GIGYF1, BTG3, TUBGCP6, PLAGL2, PPP1R2, GOLGA3, KLF4, MICALL2, NFIB, ZNF721, MAST4, SCAPER, DPYSL2, JCAD, FAR2, CPD, PRR14L, FOXK1, PPM1L, RBAK, NOM1, SPRY4, TRIM2, DGKQ, SPICE1, MAP1B, SLC19A2, RB1, NLRP1, LRRC14, KMT2A, LPIN1, MAP3K6, SIPA1L3, BCOR, RAB22A, NEDD4L, LENG8, HELZ2, EEIG1, ZNF529, SPATA13, BCL2, ZBTB16, SH3BP4, ATG16L2, EDRF1, DUSP1, TACC2, UVSSA, PPP2R3A, INPP5E, ZNF148, ZNF780B, ROBO1, RPS6KA3, TRPS1, NAV1, APC, SKAP2
Column: JGH3-6-854-s004.xlsx-sTable1-Unnamed_3

Genes (45): TIMP2, CDH5, SYNPO, PXDN, OGFOD3, F7, VTN, IDH3G, ECHS1, ECH1, MRPS2, POLD2, C1QB, KCNMA1, SPATA20, GNAS, CACNA1H, FLT4, SULF2, MAP2K3, FUOM, PEX16, PNPLA7, CD4, SH3BGRL3, LDB2, ATP5ME, C1QC, CSF1R, PDIA6, COTL1, ESPN, RPL13, RAD23A, CAMTA1, AGPAT2, ROBO4, TRAPPC5, F10, BGN, SLC15A3, FYN, MYO10, SORBS3, PDE2A
Column: JGH3-6-854-s004.xlsx-sTable1-Unnamed_4

Genes (49): ZBTB1, BCOR, IFI27, HELZ2, COL4A1, PFKFB3, MAP1B, ARRDC2, NAV1, CHPF2, ATG16L2, SYBU, RALGDS, PDE4D, ANXA2, NOXA1, SACS, CHST11, VWF, PPP6R3, ZBTB38, ASAP1, NOM1, SIPA1L2, TSC22D1, NRBP2, GLUL, FOXK1, AJUBA, MALT1, TAF1C, PHLDA1, EHD4, PTPN14, ADAMTS1, ZNF335, IRS2, COL4A2, NUMBL, ITGAX, KCNAB2, LRRC14, OBSCN, SGK1, JCAD, SLC6A6, NSD1, SOCS3, FMNL2
Column: JGH3-6-854-s004.xlsx-sTable1-Unnamed_5

Genes (41): EEF1D, CBS, MRPL23, SLC2A4RG, GATD3, MGMT, PSMD8, SSU72, GPT, RPS21, NHERF2, QPRT, ZGPAT, NDUFA13, FAM174C, BRI3, ADRM1, KHK, NFIX, RARRES2, SERPIND1, LAMP1, DHRS4, THOP1, FIS1, STK16, RXRA, GALK1, FAHD1, ZNF358, P4HB, ZFYVE21, USF2, EPN1, ADI1, HAGH, LIME1, DCXR, CLPTM1L, CTDSP1, CD81
Column: JGH3-6-854-s004.xlsx-sTable1-Unnamed_6

Genes (31): PAQR9, RAI1, PLIN5, HEXD, GRAMD4, N4BP2L1, TACC1, SPATA13, SLC12A7, ADRB2, TLE1, OBSCN, ANK3, PHETA1, MDM2, PHLDB1, RORA, CHD2, REXO1, LAMA5, EXOC6, ANKRD11, BACH1, ZBTB16, HDAC4, PKD1, WDR90, D2HGDH, BHLHE40, SDCCAG8, DOT1L
Column: JGH3-6-854-s004.xlsx-sTable1-Unnamed_7

Genes (5): ACP1, NDUFV1, TMEM109, STK16, ECH1
Column: JGH3-6-854-s004.xlsx-sTable1-Unnamed_8

Genes (17): STARD13, SH3YL1, NOXA1, ASAP1, PIEZO1, ARHGAP12, GATA6, UTRN, TIAM1, ELF3, MAFK, ZBTB38, TMPRSS2, TACC1, MAML2, CTPS1, ARRDC2
Column: JGH3-6-854-s004.xlsx-sTable1-Unnamed_9

Genes (6): RXRA, RORA, RUNX1, RELA, TF, KLF4
Column: JGH3-6-854.pdf-1-Unnamed_0

Genes (11): SOD1, TRIB3, TUBA1B, TF, CXCL12, TNFRSF10B, ATF3, IFITM3, KLF4, HSD17B2, CDH5
Column: JGH3-6-854.pdf-1-Target

Genes (15): RORA, TF, IFITM3, RUNX1, TRIB3, RXRA, CXCL12, ATF3, KLF4, RELA, HSD17B2, CDH5, TNFRSF10B, SOD1, TUBA1B
Column: JGH3-6-854.pdf-4-Gene_name

Genes (17): NFIB, ATF5, RORA, ZBTB16, ZNF335, NFIX, USF2, RUNX1, ZFHX3, GATA6, BACH1, KLF4, ZNF148, RXRA, RELA, PLAGL2, TF
Column: JGH3-6-854-s005.xlsx-sTable2-Unnamed_1
Caption: TF's expression. Thus, these genes were identified as differentially expressed target genes (DETGs) (Table **S2**)  Table S2. List of transcription factor target genes with differences in both methylation status and gene expression levels  Click here for additional data file

Genes (71): FMR1, CTSD, TNFRSF10B, PTPN6, BGN, MMP2, TF, TGFB1, AGT, CXCL12, HMOX1, KLF4, TRIB3, TAP1, TNFSF10, VWF, BIRC3, MAT2A, XIAP, PLD1, SOD2, CD14, JUNB, CSF1R, TNFAIP3, PCK2, CXCR4, NFKBIZ, BIRC2, REST, GDF15, AKT1, APC, JUN, IFITM3, IRS2, ITGAX, FBP1, CDH5, THBS1, ABCA1, GSK3A, HSD17B2, METAP2, NAMPT, BCL2, BAD, NOL7, CTSB, F8, CDKN1A, SOD1, HYAL1, CD74, CARD8, APOA2, SOCS3, SERPINE1, CDK6, PCYT2, PPARD, CEBPA, NF1, RELA, BCL2L11, FLT4, ATF3, MGMT, FOXO3, MCL1, TUBA1B
Column: JGH3-6-854-s005.xlsx-sTable2-Unnamed_6

Paper: PMC9730721
